Gene lists read by software from the paper's tables and supplementary files (Rummagene). Names were converted to human gene symbols, whatever the organism studied; row order is not kept.

Genes (1549): AASS ABCA1 ABCA8 ABCB9 ABCC1 ABHD16B ABHD2 ABHD8 ABLIM1 ABR ABTB2 ACAD10 ACAP3 ACE ACKR4 ACOT9 ACSS1 ACSS2 ACTMAP ACTR3 ADAMTS14 ADAMTSL1 ADCY2 ADCYAP1R1 ADGRF5 ADGRG7 ADGRL1 ADGRL3 AEBP1 AGAP3 AGBL3 AHNAK AHR AKAP9 AKR1A1 AKT1 ALDH1A1 ALDH1L1 ALDH3B1 ALDH3B2 ALDH6A1 ALDOC ALG2 ALOX15B AMFR AMT AMY2B AMZ1 ANAPC2 ANGPTL4 ANKFY1 ANKRD13C ANKRD27 ANKRD30B ANKRD36B ANKRD46 ANKRD62 ANO3 ANO4 ANO8 ANTKMT ANXA3 ANXA9 AOPEP AOX1 AP5M1 APAF1 APBA2 APBA3 APBB1 APC2 APPL1 AQP4 ARF1 ARG1 ARHGAP11A ARHGAP22 ARHGAP25 ARHGAP31 ARHGAP5 ARHGEF11 ARID1A ARID5A ARL10 ARMC12 ARMC3 ARMC5 ARMC6 ARNT2 ARR3 ARRDC5 ARSA ARSL ART4 ARV1 ASB1 ASMTL ASPA ASPHD2 ATG9A ATN1 ATP10D ATP11A ATP13A1 ATP13A3 ATP13A4 ATP1A2 ATP1A4 ATP23 ATP2B2 ATXN7 AURKA AXL B3GAT2 B4GALT6 B9D2 BABAM1 BAD BAX BAZ2A BBX BCAN BCL2L13 BCL9 BCORL1 BEX5 BFAR BHLHE22 BICD1 BICD2 BLNK BLTP2 BMF BMPR1A BMS1 BNIPL BORA BRCC3 BRD2 BRI3 BST2 BTBD2 BTBD7 BTN3A3 BUB1 C11orf42 C15orf40 C19orf44 C1D C20orf203 C2CD2L C3 C5orf63 C6orf89 C7 C8orf33 CA14 CABLES1 CACNG8 CADM3 CALN1 CAMTA1 CAPN5 CARD19 CARD6 CARM1 CARMIL2 CASC3 CASP4 CASP8 CASS4 CAST CATSPERG CAVIN4 CBFA2T3 CBR1 CBX7 CCDC102B CCDC112 CCDC171 CCDC191 CCDC71 CCDC74B CCDC80 CCDC87 CCDC89 CCDC9 CCDC97 CCL2 CCNC CCNJL CD200 CD2AP CD34 CD74 CD81 CD82 CDC42EP2 CDH23 CDH26 CDH4 CDIP1 CDK10 CDK16 CDK2AP2 CDK9 CDO1 CELF4 CELSR3 CENPP CEP131 CEP43 CEP44 CEP72 CEP85 CEPT1 CERCAM CFAP157 CFAP298 CFAP43 CFAP44 CFLAR CGGBP1 CHD1 CHD6 CHGB CHI3L1 CHIT1 CHL1 CHMP1A CHMP6 CHRNB3 CHST11 CHST12 CHST3 CHTF8 CIAO2A CIAO3 CIITA CIMIP6 CIP2A CKB CKS1B CLCC1 CLDN12 CLDN16 CLEC14A CLEC16A CLEC4A CLEC4M CLIC2 CLPP CLPS CLPTM1 CLSPN CLU CMIP CMTM3 CNGA3 CNOT12 CNOT3 CNOT4 COL18A1 COL5A3 COL6A3 COLGALT2 COMMD8 COPB1 COQ10A CPE CPEB2 CPM CPNE5 CPNE6 CRACD CRADD CREB3L3 CREBBP CREBZF CREG1 CRLF1 CROCC2 CRTAM CRYAB CRYBB2 CRYL1 CSF1 CSNK1G2 CSNK2A3 CSPG5 CSRP1 CSRP2 CST3 CTDNEP1 CTDSP2 CTDSPL CTNNA1 CTNND2 CTSD CTSS CUTA CUX1 CUZD1 CWF19L2 CXCL16 CXCL17 CYC1 CYP20A1 CYP27A1 CYP2C9 CYP4A22 CYREN DAG1 DAZAP2 DBN1 DCAF12L1 DCAF5 DCDC2B DCLRE1A DCLRE1B DCPH1 DCT DDIT4 DDR1 DDX20 DDX3X DDX42 DEFB126 DENND5A DEPTOR DET1 DGAT1 DGCR2 DGKH DGKI DHFR DIAPH2 DISP2 DLG2 DLGAP4 DMWD DNAJB1 DNAJB2 DNAJC2 DNAJC24 DNAJC27 DNAL1 DPAGT1 DPF2 DPP4 DPY19L1 DPYSL2 DST DTNA DTX1 DUSP5 DUSP6 DYNC2H1 DYNLT2B E2F4 EBNA1BP2 ECE1 ECE2 EEF1A1 EEF1D EFCAB14 EFHD1 EFNA1 EFR3B EGFR EGLN2 EHD1 EHD2 EIF2AK1 EIF2AK3 EIF2B4 EIF4A2 EIF4EBP2 EIF4G1 ELAVL3 ELF2 ELOVL5 EMB EMC8 EMP1 ENO1 ENPP3 ENTPD4 EPAS1 EPB41L4A EPHA2 EPN1 EPN2 EPS15L1 ERBB4 ERBIN ERFE ERICH6B ERLIN2 ERMAP ERVMER34-1 ETFBKMT EXO1 EXOC1 EXOC2 EYA3 EZR F5 F9 FAABTP FABP5 FAH FAM107A FAM135A FAM153A FAM177A1 FAM177B FAM180B FAM194C FAM53A FAM78A FAM90A1 FANCA FANK1 FAP FASN FASTKD2 FAT1 FBLL1 FBXL16 FBXO28 FBXO32 FBXO42 FBXO46 FCHSD2 FER FEZF1 FGD4 FGF22 FGF23 FGFR2 FGFR3 FGFRL1 FGL1 FHIP2A FKBP3 FKRP FNBP1L FOXO1 FOXO6 FOXP1 FOXP2 FPR3 FRMD5 FSIP1 FTL FUT3 FUT4 FYN FZD1 FZD6 GABBR1 GADD45B GADL1 GALE GALNT9 GAMT GANAB GAPDH GAREM2 GARIN6 GATD3 GCLM GEMIN8 GFAP GGT5 GGT7 GIN1 GINS2 GIT1 GJA1 GJA3 GJC1 GJD4 GK5 GLIPR1L2 GLIS3 GLRX3 GLUD2 GLUL GLYATL3 GM2A GMIP GMNC GMPR GNA12 GNAS GNAZ GNG5B GNG7 GOLGA4 GOLGA7B GOLGA8B GOLM1 GON4L GORASP1 GPAA1 GPBP1 GPC5 GPC6 GPCPD1 GPD1 GPKOW GPNMB GPR146 GPR22 GPR37L1 GPR4 GPR45 GPR83 GPRC5B GPSM2 GPT2 GPX3 GRB2 GRIA2 GRIK2 GRINA GRM4 GRM8 GSN GSR GSTZ1 GTF2A2 GTF2H5 GTPBP4 GYPA H2AC11 H2AZ1 H6PD HCAR1 HEATR6 HECTD3 HELLS HERC4 HEXD HEXIM1 HHIPL1 HIBCH HILPDA HIPK2 HJV HLA-A HLA-DRB1 HLA-E HMGCLL1 HNRNPL HOOK1 HOXB6 HPCA HPCAL1 HPF1 HPSE2 HRNR HS6ST1 HSPA13 HSPB2 HSPB8 HTRA1 HUNK HVCN1 HYAL3 HYKK ID3 IDNK IFI44 IFNGR2 IFT25 IFT57 IGDCC4 IGFBP5 IGFL4 IKZF1 IKZF2 IL11 IL13RA1 IL1RAPL2 IL6ST IL9 ILK INHA INIP INKA2 INO80C INPP5D INPP5J INSIG2 INSL4 INSM1 INSYN1 INTS14 INTS7 INTS8 IP6K1 IPCEF1 IPO13 IQSEC1 IQSEC2 IRAG1 IRAG2 IRAK1 IRF7 ISG15 ISG20 ISOC2 ISYNA1 ITGB1 ITGB1BP1 ITPKB ITPR3 ITPRIPL2 JAZF1 JCAD JTB KAT6A KCNE3 KCNJ10 KCNJ13 KCNK1 KCNMB2 KCNN3 KCNQ4 KCNT1 KCTD17 KDELR2 KDM4C KDM6A KDM6B KDM8 KGD4 KICS2 KIF11 KIF19 KIF1A KIF1C KIF20B KIF5A KIF5B KIF6 KLF11 KLF15 KLF6 KLF9 KLHDC8B KLHL20 KLHL29 KLHL36 KLHL5 KLHL9 KLRD1 KPTN KRT222 KRT7 KRT81 KRTAP5-8 KXD1 L2HGDH L3MBTL3 LAPTM4B LARS1 LATS1 LCNL1 LCOR LCP1 LEPROT LGALS9 LGI2 LGI4 LGR6 LIAT1 LILRB5 LIMK1 LIN7B LIN9 LIPN LIX1 LLGL2 LMAN1 LONRF1 LOX LOXL1 LPCAT3 LRIG1 LRIT3 LRP1 LRRC14 LRRC39 LRRC40 LRRC46 LRRC8A LTBP2 LTBP3 LYG2 MACF1 MAFG MAGED2 MAGED4 MAGEF1 MAML1 MAML2 MAN2A2 MAN2B1 MAOA MAP1A MAP2K2 MAP2K3 MAP3K1 MAPK1 MAPKAPK2 MAS1 MATK MAX MBNL1 MBOAT1 MBTPS2 MCCC2 MCL1 MCOLN1 MCRS1 MEAF6 MED1 MED16 MED30 MED9 MEGF6 MEGF9 MEIOC MEIS3 MEMO1 METRN METTL26 MFGE8 MFSD11 MFSD12 MFSD8 MGAT4D MGST2 MICALL1 MICALL2 MIER2 MIGA2 MIMS1 MINAR2 MITF MIX23 MKNK2 MLEC MLF1 MLST8 MLX MLXIPL MMS22L MNT MOGAT3 MON1A MON2 MORC2 MOSMO MPEG1 MPHOSPH10 MPHOSPH6 MPLKIP MPV17L2 MRAP2 MRAS MRM2 MRPL21 MRPL22 MRPL50 MRPS6 MSH4 MSI2 MSMO1 MSR1 MST1 MSX1 MT-ATP6 MT-ATP8 MT-CO1 MT-CO2 MT-CO3 MT-CYB MT-ND1 MT-ND2 MT-ND3 MT-ND4 MT-ND4L MT-ND5 MT-ND6 MT1E MT2A MT3 MTA2 MTCL2 MTCL3 MTLN MTOR MTR MTRF1 MTSS1 MTX1 MTX2 MUC19 MUC22 MUL1 MXI1 MXRA7 MYADML2 MYBPC3 MYL12A MYO1H MYRIP NAAA NACC2 NADSYN1 NAGK NAGPA NAMPT NAPRT NAPSA NARF NAT1 NAV2 NBPF1 NCAN NCKAP5 NCKAP5L NCSTN NDRG3 NDST1 NDUFAF6 NDUFB11 NDUFB5 NDUFB7 NDUFS8 NELFB NF2 NFATC4 NFE2L3 NFIC NFIX NFKBIA NGDN NHLRC2 NIPAL2 NLGN2 NLGN3 NLK NOL10 NOPCHAP1 NOSTRIN NOTCH1 NOTCH2 NPIPB15 NPIPB2 NPRL2 NQO1 NR1D1 NR1H2 NR1I2 NR2F1 NRDE2 NSMCE2 NSMF NT5DC2 NTN4 NTRK1 NTRK2 NUBPL NUDT16L1 NUDT22 NUDT6 NUP98 NUTM2D OAZ1 ODF2 ODR4 OGA OGDH OGFOD3 OGG1 OGN OLFM2 OLIG1 OMD OPA3 OPRD1 OR52E4 OR6A2 OSCAR OSGIN2 OSTM1 OXTR P2RY14 P2RY6 P3H2 P3H4 PACRGL PAK5 PALB2 PALM PAM16 PANX1 PANX2 PAQR8 PARD6G PARM1 PARP14 PARP16 PARP4 PARVG PASK PATE1 PATL1 PATZ1 PAXBP1 PBX3 PC PCBD1 PCCB PCDH12 PCDHB2 PCDHGA11 PCDHGA12 PCDHGA2 PCDHGA9 PCDHGB7 PCNX3 PCSK1 PCSK9 PDCD10 PDE12 PDE3A PDE3B PDE5A PDE6B PEAR1 PET100 PFKFB1 PHF13 PHF5A PHOSPHO2 PHRF1 PI4K2B PIAS2 PIDD1 PIEZO1 PIGX PIH1D1 PIM1 PIN4 PIP5K1C PKN1 PLA2G12A PLA2G15 PLA2G4A PLAAT1 PLD3 PLEC PLEKHA3 PLEKHB1 PLEKHG6 PLGRKT PLIN2 PLK5 PLPP5 PLS1 PLXNB1 PLXND1 PMM1 PMVK PNPLA8 POC1B POC5 POFUT1 POGLUT2 POLA1 POLA2 POLD2 POLG POLG2 POLR1B POLR3K POM121 PON2 PON3 PORCN POU2F2 PPFIA2 PPP1R13L PPP1R14C PPP1R26 PPP1R35 PPP1R8 PPP2CA PPP2R3B PPP5C PRCP PRDM6 PRDX6 PRELP PREX1 PREX2 PRKACB PRKDC PRKG1 PRKRA PRKRIP1 PRLR PRMT2 PRMT2IP PRR12 PRR15L PRR19 PRR27 PRR4 PSAP PSD PSD2 PSENEN PSG5 PSG6 PSMA4 PSMC3IP PSMD4 PSMD7 PSPN PTCD3 PTDSS2 PTMS PTPN23 PTPN3 PTPRS PURB PURG PYGM PYGO1 PYM1 PZP QTGAL RAB11FIP1 RAB11FIP2 RAB11FIP3 RAB26 RAB29 RAB3B RAB3GAP1 RAB3IL1 RAB6B RAB7A RAB8A RAB9B RABL2B RAD18 RAD23A RAD51B RAD54L2 RAD9B RAI2 RANBP3 RAP2B RASD2 RASGEF1A RASGRP2 RASSF3 RAVER2 RBBP7 RBM17 RBM43 RBP5 RCOR3 RDH10 REEP2 REG4 RELB RELL1 RFWD3 RFX8 RGCC RGL1 RGS1 RGS4 RHD RHOBTB3 RIDA RIGI RING1 RIT1 RIT2 RND2 RNF128 RNF130 RNF167 RNF41 RNF44 RNF8 RNPS1 RPAP1 RPEL1 RPL18 RPL26 RPL3 RPL37A RPL7L1 RPLP2 RPP21 RPRD1B RPS11 RPS13 RPS15 RPS2 RPS21 RPS3A RPS4X RPS6KA2 RRBP1 RRN3 RS1 RSPO1 RTKN RTL10 RUBCN RUSC1 RUSF1 RUVBL1 RWDD2B RXRA S100A13 S100B S1PR5 SAFB SALL1 SAMD4A SAMD5 SARNP SASH1 SAXO4 SBF2 SCAP SCARA3 SCARB1 SCART1 SCFD2 SCG2 SCN10A SCN2A SDC2 SDF4 SDR39U1 SDR9C7 SEC14L1 SEC31A SELENON SELENOP SELENOW SEMA4B SERF2 SERPINB6 SERPINH1 SERTAD1 SETD1A SF3A1 SF3B6 SFT2D1 SFXN4 SFXN5 SGF29 SGO1 SGPP1 SGTA SH2D3A SHE SHF SHISA6 SHROOM1 SIAE SIM2 SIPA1L3 SIRPA SKA2 SLC10A5 SLC12A4 SLC13A3 SLC19A2 SLC1A3 SLC22A11 SLC22A23 SLC22A25 SLC24A3 SLC25A16 SLC25A37 SLC25A4 SLC26A1 SLC26A9 SLC27A5 SLC29A1 SLC29A4 SLC30A7 SLC35A3 SLC35A4 SLC35C1 SLC35E2B SLC35F1 SLC38A10 SLC38A12 SLC38A2 SLC3A2 SLC43A3 SLC44A3 SLC61A1 SLC68A1 SLC6A1 SLC6A12 SLC6A3 SLC7A7 SLITRK1 SMAD4 SMARCA2 SMARCC2 SMARCD2 SMIM14 SMIM18 SMIM29 SMIM45 SMIM7 SMNDC1 SMTN SMYD2 SNCA SND1 SNN SNRNP200 SNTA1 SNURF SNX33 SNX7 SOD1 SOD2 SOHLH1 SOX6 SOX7 SOX8 SOX9 SP110 SP2 SPARC SPATA1 SPATA12 SPATA13 SPATA17 SPATA3 SPATC1 SPHK1 SPINK5 SPPL2B SPRR1B SPRYD7 SPSB1 SRD5A3 SRRM2 SS18 SSBP1 SSNA1 SSR4 SSTR2 SSX7 ST6GAL1 ST6GALNAC4 STAB2 STAMBP STARD10 STAU2 STK17B STK4 STOM STON2 STX5 SUFU SUGP1 SUPT20HL1 SUSD6 SWAP70 SWSAP1 SYCP2L SYDE2 SYNE3 SYT11 SYT9 SZRD1 TAB1 TADA2B TAF1B TAFA5 TAOK3 TAS2R13 TBC1D12 TBC1D22B TBC1D2B TBC1D9B TBCEL TBP TBXAS1 TCAP TCEA2 TCF12 TCP11L1 TCTA TDP2 TDRD3 TDRP TECPR2 TECTA TESPA1 TET2 TFCP2L1 TFEC TGFA TGIF2 THAP12 THEM5 THEM6 THRAP3 THUMPD2 TIMM10 TIMM44 TIMM50 TIMM8B TIMP2 TKFC TKT TLE5 TLR7 TM7SF3 TMA16 TMC6 TMEM120A TMEM120B TMEM123 TMEM126A TMEM127 TMEM132A TMEM135 TMEM145 TMEM177 TMEM182 TMEM25 TMEM253 TMEM259 TMEM268 TMEM43 TMEM59 TMEM59L TMEM62 TMEM88 TMT1A TMT1B TNFAIP1 TNFRSF11B TNFRSF1A TNFSF12 TNRC18 TNS1 TNS3 TOB2 TOP1 TOR1AIP1 TOR1B TP53INP1 TPD52 TPH2 TPPP3 TRAIP TRAK1 TRAPPC13 TRAT1 TRIB3 TRIM24 TRIM28 TRIM33 TRIM8 TRIT1 TRMT10B TRMT2B TRMT61B TRPC1 TRPT1 TRPV5 TSC22D4 TSEN2 TSLIG3B TSN TSNARE1 TSPAN13 TSPAN14 TSPAN15 TSPAN2 TSPYL4 TTC31 TTC4 TTYH1 TUBB2A TUBB3 TUBG1 TWF2 TXLNB TXNDC9 TXNRD2 TYK2 UBA1 UBAP1L UBAP2L UBE2B UBE2J2 UBE2L5 UBE2M UBE3D UBL3 UBL7 UBR1 UBR2 UBTF UBXN6 UCK1 UCP3 UGT3A2 UGT8 ULK1 UNC50 UQCC6 USF2 USF3 USP34 USP42 USP9Y VAMP7 VANGL1 VASN VBP1 VCL VCP VEGFB VGLL3 VIM VKORC1 VN1R2 VOPP1 VPS26C VPS33A VPS45 VRK2 WASF3 WASL WDR12 WDR6 WDR62 WFS1 WHAMM WLS WNT3 WRAP53 WTAP WWC1 XPO1 XPO4 XPR1 XXYLT1 YAE1 YPEL2 YTHDC1 ZBTB33 ZBTB49 ZBTB7C ZC3H11B ZC3HAV1 ZC3HC1 ZCCHC14 ZCCHC24 ZCCHC7 ZDHHC3 ZFAND1 ZFP2 ZFP36 ZFP36L1 ZFPM2 ZFR ZFYVE16 ZGRF1 ZHX3 ZIC2 ZIM2 ZKSCAN2 ZMYM5 ZMYND15 ZNF107 ZNF114 ZNF155 ZNF18 ZNF184 ZNF195 ZNF208 ZNF25 ZNF280C ZNF285 ZNF326 ZNF362 ZNF384 ZNF394 ZNF423 ZNF438 ZNF486 ZNF529 ZNF549 ZNF551 ZNF566 ZNF568 ZNF573 ZNF582 ZNF600 ZNF641 ZNF646 ZNF684 ZNF713 ZNF738 ZNF761 ZNF775 ZNF787 ZNF793 ZNF830 ZNF835 ZNF846 ZNF880 ZNF91 ZNFX1 ZNG1B ZNRF3 ZSCAN32 ZW10 ZYG11A ZZEF1
Column: 12864_2018_4670_MOESM5_ESM.xlsx-Sheet1-Unnamed_1

Paper: PMC5941680 (part 2 of 2)
